Paper: PMC10860258
Gene lists read by software from the paper's tables and supplementary files (Rummagene). Names were converted to human gene symbols, whatever the organism studied; row order is not kept.

Column: 13073_2024_1297_MOESM1_ESM.xlsx-Table_S4-Unnamed_2
Genes (54): CCNE1, TOP1, CDK5, CSE1L, TP73, CSNK2A1, CACNA1S, HDAC4, TUBG1, PTGER2, TYMS, TOP2A, DDR1, CD274, KIT, ATIC, EPHB4, BRIP1, DNMT3A, POLA1, CRABP2, WRN, MTOR, SLC29A1, BCL2, DUT, UMPS, MMP9, MET, ERBB4, GART, PDGFRA, CDK4, PSMA5, POLA2, LRIG1, CA9, SLC28A1, MSH6, ALK, PDGFRB, ELAVL1, TUBB, CACNA2D2, ABL1, ASAH1, DDR2, ABCC10, DNMT1, AKT1, RET, NFKB2, CTAG1B, STMN4

Column: 13073_2024_1297_MOESM1_ESM.xlsx-Table_S4-Unnamed_5
Genes (60): ELAVL1, TOP1, SRC, HDAC9, VEGFA, CTBP2, PTEN, MTOR, CHRNA3, TUBB, ERBB2, HDAC2, CBLC, BIRC5, BRCA1, PIK3CA, PDGFRA, CRKL, DDR1, GART, SLC29A1, CSF1R, DUSP6, ATIC, TUBG1, RXRB, CSNK2A1, HLA-DRA, CTAG1B, MMP9, ALK, SLC22A8, CDK4, PDGFRB, TOP2A, RHOA, BRAF, FYN, CUL4A, CRABP2, RPS6KB1, CDK6, POLA2, HORMAD1, CCNE1, YES1, SMO, KIT, DNMT3A, MSH6, RET, CSE1L, TIMP3, ABCG2, BRIP1, LRIG1, DCK, RAD23B, AKT1, FLT3

Column: 13073_2024_1297_MOESM1_ESM.xlsx-Table_S4-Unnamed_8
Genes (62): EZH2, MAP2K1, BRIP1, LRIG1, SLC22A7, HDAC2, CSF3R, KDM6A, PA2G4, TUBA1C, TUBG1, RAF1, ERBB2, AKT1, FLT4, HMGCR, SHH, EGFR, HDAC4, RET, CSNK2A1, ERBB4, DUSP6, ACHE, NR3C1, TP73, ADRA1D, XRCC3, DUT, JAK1, ABAT, HIF1A, PDPK1, MMP9, ELAVL1, SMO, FKBP1A, BRAF, MSH6, CD274, HDAC9, NRAS, TUBB, NBN, MTOR, ALK, ABCC1, GART, PTEN, CRABP2, FGF1, MAP2K6, CDK6, PDGFRA, CDK4, FGFR1, CSE1L, CA9, GRIK1, TP53, PIK3CA, VEGFA

Column: 13073_2024_1297_MOESM1_ESM.xlsx-Table_S4-Unnamed_11
Genes (55): TUBB, EGFR, TOP1, PTEN, TP53, ATIC, HDAC4, VEGFA, ABAT, PPAT, SHH, CTNNB1, FLT4, ADORA1, NRAS, TIMP3, CDK6, MSH6, FGFR2, PIK3R1, FLT1, GART, JAK1, NF1, BIRC5, BCAT1, CXCR4, ELAVL1, ERBB2, APTX, ABCG2, TOP2A, RET, CSE1L, DCK, SLC29A1, ALK, CRABP2, HDAC2, NR0B1, SMO, YWHAZ, ALDH1A1, MMP9, HDAC9, GGPS1, RAF1, CSNK2A1, SLC16A1, PDGFC, PSMD4, OGDH, FGFR1, HDAC3, MAPK8
